Paper: PMC8261504 (part 128 of 183)
Source: Rummagene, which extracts columns of genes from supplementary tables. Genes are given as human symbols even where the study used another organism, and not in the table's order.

Column: ADVS-8-2101458-s006.xlsx-S_Table_8_1_TCGA-Unnamed_137
Caption: Supporting Table 8.1  Click here for additional data file
Genes (855): AARS1, ABCA3, ABCC1, ABHD5, ABLIM1, ABTB2, ACKR3, ACSL1, ACTA2, ADAM8, ADAMTS5, ADAMTSL1, ADD3, ADGRE1, ADIPOQ, ADIPOR2, ADRB1, AGL, AGO4, AGPS, AGRN, AIF1L, AJUBA, AK1, AK2, AKAP6, AKR1B10, ALDH2, ALDH3A2, ALDH4A1, ALDOA, ALG10B, ALKAL2, AMD1, AMER2, ANGPTL2, ANKRA2, ANOS1, ANP32A, ANP32E, AOX1, AP2S1, APAF1, APBB1IP, APOA2, APOM, APOO, APRT, ARF4, ARHGAP20, ARHGEF11, ARHGEF2, ARHGEF37, ARID5A, ARID5B, ARL2BP, ARL8B, ARMC5, ARMH3, ARPC5L, ARRB1, ARSB, ASB1, ASF1A, ASF1B, ATG9B, ATL3, ATM, ATP11B, ATP13A3, ATP1B1, ATP23, ATP2A2, ATP6V0C, ATXN7, AURKA, AVIL, AVP, AZIN1, BACE2, BATF, BAZ1A, BCAP31, BCAT2, BCL2A1, BCL3, BCL6, BICRAL, BIK, BLVRA, BNIP3, BORA, BRINP3, BSG, BST1, BTG1, BUD31, C11orf58, C1QTNF3, C1orf54, C20orf96, C3AR1, C3orf38, C5orf24, C6, CABLES1, CACNA2D1, CACNA2D3, CALM2, CAMSAP2, CANX, CAPG, CAPNS1, CARD10, CARHSP1, CARS1, CASP3, CAST, CBL, CBLN2, CBR4, CCDC80, CCDC85B, CCNB1IP1, CCNB2, CCNE1, CCNT1, CCPG1, CCR10, CCR8, CCRL2, CD180, CD19, CD244, CD27, CD44, CD8B, CD93, CDC123, CDC25A, CDC25B, CDC37L1, CDC6, CDH11, CDH16, CDH6, CDK1, CDK7, CDKN3, CDX2, CEBPG, CELA1, CELSR3, CEMIP2, CENPA, CENPK, CEP250, CEP68, CERS2, CERT1, CFAP298, CFH, CFHR1, CHCHD2, CHI3L1, CHMP7, CHRNB2, CIP2A, CKAP5, CLDN4, CLEC4M, CLGN, CLMN, CLN5, CLSTN2, CMAS, CMKLR2, CNBD1, CNOT2, CNTN1, COBL, COL12A1, COL18A1, COL4A2, COL5A1, COMMD6, CPXM1, CRNKL1, CRYZL1, CTAGE1, CTDNEP1, CTSB, CUL1, CUTC, CXCL5, CXCR5, CYP24A1, CYSTM1, DAB2, DAZL, DBF4, DDAH1, DECR1, DEMA1, DENND3, DGKH, DHCR24, DHX8, DKC1, DNAAF2, DNAAF4, DNAH14, DNAJC11, DNTT, DOCK10, DOHH, DOK5, DPYSL2, DSTN, DTNBP1, DUS4L, DUSP5, DYNLT3, DYRK2, EBP, EDN3, EEIG1, EFHB, EGFR, EID1, EIF2S1, EIF6, ELANE, ELL2, EMC9, EMP2, ENPP1, ENPP2, EPB41, EPHB3, ERBB3, ERLIN2, ETV1, EVA1B, EVI5, F12, F8, FAM110A, FAM111A, FAM114A1, FAM133A, FAM135B, FAM20A, FAM20C, FARSA, FAXC, FCAR, FCGR2A, FCMR, FCN1, FEN1, FES, FGF18, FGF7, FGFR2, FJX1, FKBP14, FKBP5, FOS, FOXA3, FOXE1, FXR1, GAB1, GABARAP, GABPA, GAS1, GATA2, GBP1, GBP2, GCK, GCM1, GCNT1, GDF3, GGH, GH2, GHR, GINS2, GLA, GLT1D1, GLT8D1, GNAO1, GNAS, GNAZ, GNG7, GPC5, GPHN, GPNMB, GPR101, GPR143, GPR18, GPR84, GPX3, GUCY1B1, H1-2, H1-4, H2AC6, H2AX, H2BC11, H2BC14, H3-3B, H3C10, HAUS6, HBEGF, HBP1, HCRTR2, HDAC1, HDAC2, HDAC3, HDAC4, HDC, HERPUD1, HEY1, HHIP, HIBCH, HIVEP1, HK2, HLA-B, HLA-F, HLA-G, HLCS, HMGA1, HMGA2, HMGB2, HMGN4, HNRNPDL, HNRNPUL1, HOXA5, HOXB13, HOXB2, HPF1, HRG, HSD17B1, HSPA12B, HSPA13, HSPA1A, HSPA4, HSPA8, HTT, HYI, ID1, IDH3B, IER3, IFI30, IFI44, IFITM1, IFNGR1, IFNGR2, IFT43, IGF1, IGFBP1, IGFBP3, IGFBP6, IK, IL15RA, IL17F, IL17RB, IL18R1, IL1R1, IL6R, IMPA2, INCENP, ING2, INPP1, IRF3, ISCA1, ITFG2, ITGB6, ITM2B, IWS1, JCAD, JUN, KANSL1L, KAT2B, KAT5, KAZALD1, KCNA4, KCNJ15, KCNJ8, KCNN4, KDELR3, KDM5B, KDSR, KHDRBS3, KHSRP, KIAA1217, KIAA2013, KIF16B, KIF20A, KIF5B, KLF6, KLHL2, KLHL20, KLK9, KRT15, KRT19, KRT5, KRTDAP, KYNU, LAMP1, LBP, LCP1, LDLRAD3, LGALS8, LGMN, LGR5, LHFPL2, LIG1, LIN9, LITAF, LPAR1, LRRC17, LSM4, LTBP1, LY96, LYAR, LYPD2, MAD2L1, MAGI1, MAN1C1, MAP1B, MAP4, MAPK13, MARCKSL1, MAT2A, MAU2, MCAM, MCHR1, MCL1, MCM3, MCOLN3, MDP1, MECOM, MED28, MED30, MED4, MEF2C, MELTF, MEP1B, MGST2, MKI67, MLLT11, MMP16, MOB1A, MOCS1, MRPL12, MRPS12, MS4A7, MST1, MT1X, MTHFD2, MTUS1, MVB12B, MVD, MX2, MYB, MYBL2, MYF6, MYL6, MYO15B, MYOG, NAB2, NACA, NADSYN1, NAP1L1, NBPF10, NCAM1, NCAPD2, NCBP2, NCK1, NCOA4, NCS1, NDFIP2, NDUFB3, NDUFS4, NDUFS6, NEGR1, NEK4, NELL2, NES, NEU2, NEUROG1, NFE2L3, NFKBIE, NHERF4, NHSL1, NIBAN1, NIP7, NKG7, NME1, NMUR2, NOLC1, NOSIP, NOTCH1, NOXO1, NPL, NRCAM, NRG1, NRIP1, NRSN1, NSD1, NSL1, NTN4, NTRK1, NUFIP1, NUP93, NXN, ODC1, OGFOD2, OGFR, OGFRL1, OGT, OIP5, OMD, OPRK1, OPTN, OR10G3, OR1N2, OR2F2, OR4C11, OR5H2, ORC6, OSR1, OSR2, OVGP1, P3H2, P3H4, PABIR1, PADI3, PAFAH1B1, PANK1, PAPSS2, PARD3, PCBD1, PCF11, PCGF3, PCMTD2, PCYT1A, PDC, PDCD4, PDE5A, PDGFA, PDIA4, PDIA5, PDLIM5, PDP1, PDXK, PELI1, PENK, PES1, PF4, PFDN2, PFKFB3, PFKL, PFKM, PFKP, PGAM1, PGBDF, PHLDA1, PHLDA3, PIK3CA, PITX2, PLA2G4A, PLA2G6, PLCL2, PLEK2, PLEKHH1, PLG, PLIN2, PLIN3, PLK1, PLLP, PLTP, PLXND1, PMP22, PNLIPRP3, POLH, POLI, POLR1C, POLR3G, POPDC3, PPA1, PPARD, PPP1R12A, PPP1R13L, PPP2R3C, PPP6R3, PRDX3, PRIM1, PRKAG1, PRKAR1A, PRKCE, PRKCH, PRKG2, PROCA1, PRP4K, PRPF40A, PRPS1, PRRC1, PRRC2C, PRSS2, PRSS22, PRSS50, PSMB1, PSMB7, PSMB8, PSMC5, PSMD1, PSMD10, PSMD12, PSMD8, PSME4, PSPC1, PSTPIP1, PTBP3, PTEN, PTGS1, PTK2, PTPN14, PTPN21, PTPRJ, PTPRK, RAB18, RAB26, RAB31, RAB5B, RAC2, RANBP2, RANGAP1, RASA1, RASAL2, RASEF, RC3H2, RCAN1, RCN3, RDX, REC8, REEP1, RELCH, REM2, REPIN1, RETREG3, REXO2, RFC2, RGCC, RGS14, RGS2, RIF1, RIMKLA, RNF103, RNF123, RNF135, RNF19A, ROPN1L, RORA, RPL34, RPL7L1, RPN2, RPRML, RPS21, RPS24, RRS1, RTEL1, RTKN2, RTL5, RUNX1, RUVBL2, S100A4, S100B, SALL1, SAT1, SAXO5, SBSPON, SC5D, SCN9A, SDR39U1, SEC23B, SELENOK, SEMA3B, SEMA6A, SERPINB2, SERPINB6, SET, SF3A2, SF3B4, SFPQ, SFXN1, SH2B2, SHANK3, SHC1, SIGLEC12, SIM2, SKIC2, SLA2, SLC10A3, SLC1A4, SLC23A2, SLC2A3, SLC36A4, SLC41A2, SLC4A4, SLC5A1, SLC6A15, SLCO2A1, SLF1, SMAD2, SMARCAL1, SMC1A, SMC4, SMPDL3A, SMPDL3B, SNAP29, SNAPC3, SNCA, SNRNP40, SNRPA1, SNRPB2, SNU13, SNX10, SNX20, SOD1, SORBS2, SORD, SOWAHC, SOX2, SP100, SPAG5, SPDL1, SPG21, SRC, SREBF2, SRSF3, SS18, ST14, STARD10, STK11, STRN4, SUGT1, SULT2A1, SURF1, SYBU, TADA2B, TAF13, TAF4, TAF9, TAPT1, TARS1, TARS2, TBC1D2, TBC1D24, TBL1X, TBL2, TECPR1, TECTA, TEF, TEK, TERF1, TFCP2L1, TFF3, TFPI, TGM2, TIMM22, TIMM9, TKTL2, TLE6, TLX2, TMCO6, TMEM219, TMEM229B, TNF, TNFAIP6, TNFAIP8, TNFRSF19, TNFRSF21, TNFSF12-TNFSF13, TNFSF9, TNNC1, TNNT1, TNRC6C, TNS2, TNS4, TOM1L2, TOX, TP53I3, TP63, TPM3, TRA2A, TRIB2, TRIM10, TRIM54, TRIP10, TSPAN7, TSPYL4, TST, TTC28, TTLL12, TUBB6, TUBG1, TUG1, TXNDC5, TYMP, U2AF2, UBA2, UBE2D1, UBE2G2, UBE3A, UBR2, UCK2, UGCG, UNC13D, UQCC2, UQCC4, USP18, USP25, VAC14, VCL, VDAC1, VHL, VIM, VPS54, VWCE, WASF2, WDHD1, WDR59, WNT10B, WNT2, WNT7B, WWC1, WWTR1, XDH, YIPF3, YIPF4, ZCCHC10, ZMYND19, ZNF134, ZNF155, ZNF185, ZNF200, ZNF24, ZNF266, ZNF274, ZNF318, ZNF546, ZNF703, ZNF84, ZSWIM8

Column: ADVS-8-2101458-s006.xlsx-S_Table_8_1_TCGA-Unnamed_138
Caption: Supporting Table 8.1  Click here for additional data file
Genes (847): ABCA1, ABCA5, ABCB6, ABCC5, ABCD3, ACAT2, ACBD3, ACKR1, ACOT11, ACOT13, ACOX1, ACRV1, ACSL1, ACSL4, ACSL6, ACTA2, ACTR10, ACTR1A, ADA2, ADAR, ADGRE2, ADIRF, ADORA2B, ADSS2, AFG3L2, AGR3, AGTPBP1, AKR1C1, ALDH5A1, ALG8, ALKAL2, ALOX15B, ALOX5, ALPK3, ALPP, ALS2CL, ANP32E, AOPEP, AP3M1, APEX2, APOO, APP, ARHGAP19, ARHGAP35, ARHGAP42, ARHGDIA, ARHGDIB, ARHGEF2, ARL6IP1, ARMC8, ASMTL, ASPA, ATP10A, ATP1A2, ATP2C2, ATP6V0A1, ATP6V0E1, ATP8B4, ATRX, AUP1, AVPI1, AVPR1A, AZGP1, B3GALT4, B3GNT2, BASP1, BATF, BAX, BCAP31, BCL2L1, BCL6, BCL9, BCS1L, BDNF, BHLHE40, BID, BNIP3L, BOC, BRAF, BTG3, C1QB, C1orf52, C1orf74, C2orf72, C3orf70, C5orf34, CACNA1B, CALD1, CALM3, CAMK2D, CAMK4, CASK, CAVIN1, CCBE1, CCDC120, CCDC178, CCDC28A, CCL2, CCL27, CCNA1, CCNA2, CCNB1, CCNB2, CCND3, CD163, CD1C, CD24, CD28, CD68, CD81, CDC123, CDC25C, CDC42EP3, CDC6, CDH13, CDK6, CDKN1C, CDKN2A, CEACAM6, CEBPZ, CEL, CENPE, CENPF, CENPW, CEP170, CEP95, CFAP36, CFAP91, CGAS, CHGB, CHKA, CHMP4C, CHN1, CHRNA7, CHRNB4, CHUK, CLK1, CLU, CMKLR2, CMTM2, CNIH4, CNKSR1, COA7, COL12A1, COL1A1, COL1A2, COL21A1, COL3A1, COL4A2, COL8A2, CORO1C, COX19, CP, CPA3, CPE, CPLX1, CPXM2, CREB3L2, CREM, CRIM1, CRISPLD1, CSF3, CSNK1A1, CSNK1D, CSRNP2, CSTB, CTAGE1, CTBP2, CTH, CTNS, CTPS1, CTSD, CTSL, CX3CR1, CXCL1, CYB561, CYB5R2, CYB5R3, CYBRD1, CYP17A1, CYP2D6, CYRIA, DAAM1, DCK, DDR2, DDX11, DDX18, DDX52, DEFA4, DENND1B, DENND3, DEPDC1, DERL1, DFFA, DGKA, DIPK2A, DKK2, DLG3, DNAJC12, DNMBP, DNMT3A, DOCK1, DOLPP1, DPF2, DPP4, DSG2, DTL, DTYMK, DUSP1, DUSP23, DUSP26, DUSP4, DUSP5, DYNC1I2, DYRK1A, EBAG9, EBLN2, ECH1, EDEM3, EFHD2, EID1, EIF1AX, EIF2AK2, EIF2AK3, ELAC2, ELF5, ELK1, ELMOD1, ELOVL4, ELOVL6, EML1, EPCAM, EPHA2, EPN3, ERBB2, ERCC1, ERCC3, ERCC8, ESCO2, ESD, ESPL1, ETS2, EXT1, FAM3A, FAM89A, FBN2, FBXL5, FBXO44, FBXO45, FBXW10, FGF11, FGF13, FGF17, FGF8, FKBP5, FOXC1, FOXO1, FPGS, FRMD6, FUT3, FUT9, GAB3, GABBR2, GABPB1, GABRA5, GABRE, GABRG3, GADD45G, GAS2, GATA3, GATAD2A, GBA2, GCAT, GCKR, GDA, GET1, GFRA2, GHR, GLCCI1, GLCE, GM2A, GMFB, GMNN, GNA15, GNB1, GNG10, GOLGA4, GOLGB1, GPAA1, GPATCH4, GPD1L, GPM6B, GPR18, GPR32, GPR87, GPRC5C, GPSM1, GPT2, GRIA1, GSTM4, GTF2A1, GUCA1C, GUCY1A1, H1-3, H2BC15, H3-3B, H3C2, H4C5, HACD2, HACD3, HAMP, HAPLN1, HAT1, HAX1, HBB, HBEGF, HCK, HEBP1, HEG1, HEPACAM2, HERC5, HERPUD1, HID1, HIGD1A, HLA-DOB, HLA-DPA1, HMGN1, HNRNPA1, HOMER2, HOXD3, HPS4, HSD17B12, HSD17B8, HSP90AA1, HSP90AB1, HTATIP2, HTRA2, HTT, HYDIN, IARS1, ICAM1, ID1, ID3, IER3, IER5, IFI16, IFI30, IFITM3, IFNGR2, IFT54, IKBKE, IKZF1, IL10RB, IL18, IL18R1, IL20, IL2RG, IL6, IL6ST, INF2, INIP, INSL3, INSR, IQCC, IQGAP3, IRAK3, IRF4, ISCA1, ITGA1, ITGA6, ITGA7, ITGAL, ITGAV, ITGB3, ITGB5, JAG1, JPT1, JUNB, KANK2, KANSL1L, KARS1, KAT6A, KBTBD2, KCNA5, KCNE3, KCNK2, KCNK5, KCNMA1, KDR, KIF20B, KIF2C, KIFBP, KLF5, KLHL21, KLHL24, KNG1, KRT81, LAMP3, LAMP5, LCLAT1, LDLR, LHX2, LHX4, LIFR, LILRA4, LILRB5, LIN7C, LOXL3, LOXL4, LPCAT4, LPIN1, LPXN, LRRC59, LTB4R, LXN, LY6E, LY86, MAB21L2, MAD2L2, MALT1, MAML1, MAN1A1, MAN2A2, MANBA, MAP2K3, MAP6, MAPT, MARK3, MAX, MBD3, MBTPS1, MCAM, MCF2L, MCM4, MCM7, MCMBP, MED6, MED7, MEFV, MEIS3, METTL13, MEX3B, MGAT5, MIOS, MLNR, MLPH, MME, MMP10, MMP12, MMP9, MMUT, MNS1, MPEG1, MPZL3, MRPS33, MSH2, MSRB2, MT1G, MT1H, MTHFD2, MTMR1, MXD1, MYBPC1, MYEOV, MYH7B, MYORG, MZF1, NAA15, NAA35, NAB1, NAPRT, NCS1, NDUFA13, NDUFAF8, NDUFB1, NDUFB2, NDUFB7, NDUFB8, NDUFB9, NDUFS2, NECTIN3, NEDD4, NEDD4L, NEK6, NFKBIE, NFKBIZ, NFYB, NGEF, NLRP2, NME3, NOCT, NOLC1, NOP16, NOP56, NOS2, NPTXR, NQO1, NR4A1, NRTN, NSFL1C, NSL1, NTN5, NTRK1, NUCKS1, NUDT9, NUP50, NUP58, NUP85, NUPR1, OAS2, OCIAD2, ODC1, OGN, OR10G2, OR1N1, OTP, OXA1L, P2RY14, P3H4, PAAF1, PACRG, PACSIN2, PAK1, PAM, PANX1, PARL, PARM1, PAX6, PAXIP1, PCBP4, PCDH7, PCDHB15, PCK1, PCYOX1, PDHA1, PDIA6, PDZK1IP1, PEA15, PECR, PEDS1, PELP1, PER3, PFKFB4, PFKM, PGK1, PHF21A, PHLPP1, PHOX2A, PI16, PIAS1, PIK3R1, PIK3R3, PIM2, PKLR, PKM, PLA2G2F, PLAGL1, PLD2, PLK1, PLSCR4, PMCH, PMEPA1, PMPCB, POC1B, POLE3, POLG, POLR1G, POLR2C, POMZP3, PPA1, PPAN, PPBP, PPM1F, PPP1R13B, PPP1R16B, PPP1R2, PPP1R3B, PPP2CA, PPP2R5E, PPP3CA, PPP3CB, PPTC7, PRIM2, PRKAR1B, PRKAR2B, PRKCG, PRKD1, PRXL2A, PSMB2, PSMB4, PSMB7, PSMB8, PSMB9, PSMD11, PSMD13, PSMD9, PSMF1, PSMG3, PTBP2, PTDSS1, PTGDS, PTGES2, PTGIR, PTPDC1, PTPN11, PTPN22, PTPRM, PTTG1, PTTG1IP, PYY, RAB11FIP4, RAB19, RAB1A, RAB26, RAB3IL1, RAB4A, RAD54L, RAN, RANBP1, RAP1GAP2, RARS2, RBM12B, RBM15, RBP4, RCAN1, RCSD1, RDH5, RECK, REL, RELN, RERE, REST, RFK, RFX2, RFXAP, RGS2, RHAG, RHOJ, RIPK4, RIPPLY1, RNASEH2C, RNF114, RNF187, RNF19B, ROBO1, RPA1, RPE, RPL14, RPL22, RPL27, RPS23, RPS24, RPS25, RPS26, RPS28, RPS6KA1, RRP1, RRP7A, RSL1D1, RTKN, RTL8C, RXYLT1, S100A11, S1PR5, SAFB2, SAMD4A, SAR1B, SBNO1, SBSPON, SCARF2, SCCPDH, SEH1L, SEMA3B, SEMA3C, SERP2, SERPINA1, SERPINB1, SERPINB6, SERPINB9, SESN3, SH2D4B, SH3TC2, SHANK1, SHC3, SHLD2, SHMT1, SHTN1, SIAH2, SIN3A, SIRPA, SIVA1, SLC16A4, SLC16A7, SLC24A4, SLC25A29, SLC25A51, SLC27A4, SLC35B2, SLC35B4, SLC35H1, SLC39A10, SLC7A7, SLFN5, SMAD3, SMARCB1, SMC2, SMDT1, SNAPC2, SNAPC5, SNRPD1, SNRPF, SOCS3, SORCS1, SOX10, SOX4, SPANXC, SQLE, SRC, SRGAP1, SRGN, SRPRA, SRPX, SRSF11, SRSF3, SRSF6, SSR2, STAC2, STAT1, STEAP4, STK17A, STK4, SUPT7L, SUV39H2, SUZ12, SYCE3, SYNJ2, TAAR6, TAF10, TAF4B, TAPBP, TARDBP, TARS1, TARS2, TBX15, TBXAS1, TCAF1, TCEAL1, TCERG1, TCOF1, TEX2, TEX30, TFR2, THSD7A, TIMM17A, TIMM8B, TIPE2, TLE5, TLK2, TMC5, TMCC1, TMEM116, TMEM158, TMEM267, TMSB15A, TMTC1, TMX4, TNF, TNFAIP2, TNFRSF11B, TNFRSF12A, TNIK, TNNI2, TNPO3, TNXB, TOB1, TOMM22, TOP1, TP53, TP63, TPBG, TPM4, TPSAB1, TRAPPC6A, TRIM13, TSLIG3A, TSPAN15, TTK, TUBG1, TUSC3, TYROBP, UAP1, UBE2D3, UBE2O, UBE2S, UBE4B, UBR4, UGT2A3, UHRF1, UPP1, USP18, USP46, USP51, UTP14A, UTP3, UTRN, VAMP3, VAMP8, VCAN, VDR, VEGFA, VEGFC, VEGFD, VIM, VIPR2, VRK2, WASHC2C, WDFY2, WDR46, WNT3, WWC1, XAF1, XRCC2, YIPF5, YWHAB, YY1, ZBED2, ZC3H12A, ZC3H13, ZFAND6, ZFC3H1, ZFP36L1, ZFP69, ZHX1, ZIC2, ZIC5, ZMIZ1, ZMYND8, ZNF189, ZNF24, ZNF264, ZNF419, ZNF432, ZNF593, ZNF639, ZNF846, ZNF85, ZWINT

Column: ADVS-8-2101458-s006.xlsx-S_Table_8_1_TCGA-Unnamed_139
Caption: Supporting Table 8.1  Click here for additional data file
Genes (830): ABCA1, ABCB11, ABCC10, ABHD10, ACADS, ACAT1, ACE2, ACHE, ACKR3, ACP5, ACSM3, ACTA1, ACTB, ACTR2, ACVR2A, ADA2, ADAM12, ADAM15, ADAM17, ADAM19, AGO2, AGTRAP, AKAP1, AKAP13, AKR7A2, ALDH2, ALDH3A1, ALDOA, ALDOB, ALG3, ALOX15B, ALOXE3, ALPK3, AMIGO2, ANGPTL4, ANKRD1, ANKRD40, ANKRD63, ANTXR1, ANXA1, AP1B1, AP1S1, AP2M1, AP4S1, APP, AQP4, AREG, ARHGAP45, ARL2BP, ARL4C, ASB6, ASNS, ASPM, ASPN, ATF3, ATF6B, ATG5, ATP5F1A, ATP5IF1, ATP5MG, ATP6V1B2, ATRN, AVPR1B, B4GALNT4, BAG3, BAX, BCAS4, BCL11A, BCL6, BDP1, BHLHA15, BLCAP, BLMH, BMAL2, BMP2, BMP5, BRAF, BRD1, BRMS1, C9orf50, CACNA1G, CALM2, CALML6, CAMKK2, CASP10, CASP3, CASP4, CAT, CBFB, CBX5, CCDC117, CCL20, CCL5, CCNA1, CCSER2, CCT2, CCT5, CD151, CD1D, CD200, CD28, CD79A, CDC27, CDC7, CDCA3, CDH19, CDH8, CDK1, CDK5, CDKN1A, CDKN2AIP, CDKN2C, CDS1, CEACAM21, CEMIP, CEMIP2, CENPF, CEP55, CERS4, CERS6, CFAP53, CFH, CGRRF1, CHD1, CHD3, CHIC2, CHMP1B, CHMP4C, CHN2, CIART, CISH, CKS1B, CLCA1, CLDN10, CLDN3, CLEC3B, CLIC1, CLTB, CMPK2, CNDP2, CNKSR3, CNN1, CNN3, CNPPD1, CNTLN, COL10A1, COL1A1, COL3A1, COL6A1, COL6A3, COMMD9, COPB2, COX5B, COX7A1, CREB1, CRLF2, CSRP2, CSTF2, CTSB, CTSG, CTSH, CUX2, CWF19L1, CX3CL1, CXCL2, CXCL8, CYC1, CYGB, CYLD, CYP2C19, CYP2W1, CYP3A7, CYP4A11, CYP4F12, CYP51A1, D2HGDH, DCTN4, DDAH1, DDIT3, DDR1, DDX19A, DEFA5, DERL1, DEXI, DGKK, DHX8, DLC1, DLGAP5, DMD, DNAAF2, DNAJA1, DNAJB1, DNAJB14, DNAJC7, DNAJC9, DOK2, DPP4, DPPA3, DPYSL3, DUSP1, DUSP12, DUSP22, DUT, DYNLT4, DYRK1B, EBP, EEF1B2, EFHD1, EIF1, EIF6, ELOVL6, EMCN, ENPP2, ENTPD1, EPB41L1, EPHB3, EPM2A, ERI2, ESAM, ESRP1, ESRRG, ETFA, ETFDH, EVA1A, EXOC5, EXT1, FABP5, FAF1, FAM170A, FAM20B, FAM241A, FAM50A, FARP2, FASN, FBLN2, FBLN5, FBXO25, FBXW11, FBXW7, FCGR2B, FGF3, FGF9, FLYWCH2, FOS, FOSL2, FOXA2, FOXF2, FOXK2, FRMD1, FSCN1, FZD3, FZR1, G0S2, G2E3, GABARAP, GABRA6, GABRE, GAD2, GALNT16, GATA6, GATD3, GCN1, GEM, GEMIN8, GET4, GFER, GFM1, GFPT2, GGH, GGT7, GHR, GIMAP8, GINS1, GINS2, GLCE, GLO1, GNAQ, GNB2, GNG11, GNG12, GNLY, GOLGA8H, GPCPD1, GPM6A, GPR143, GPX2, GRAP, GRB10, GRIP2, GSC, GSK3B, GSTM3, GSTP1, GTF2F1, GTF2H4, GTF3A, GUCY1B1, GUCY2C, H2BC12L, H2BC21, H3C14, HACE1, HAND2, HAPLN1, HBD, HCAR2, HCK, HCLS1, HEXA, HGD, HIKESHI, HIPK2, HJURP, HK2, HLA-B, HLA-DQB1, HLA-DRA, HLA-E, HMGB2, HMGCS1, HMGXB4, HMMR, HNRNPA1, HNRNPDL, HNRNPU, HOXA13, HOXA9, HOXC6, HOXD10, HPD, HPN, HPRT1, HPX, HRCT1, HRH1, HSF1, HTRA2, HYPK, ICA1, ID2, IFI30, IFIT1, IFIT2, IFITM10, IFRD1, IGFBP1, IL10, IL18R1, IL1RAP, IL33R, IL7R, ILF2, INHBC, INHBE, IRF4, IRF5, IRGM, IRX1, ISG15, ITCH, ITGA10, ITGA6, ITGB7, ITM2A, ITPR3, ITPRID2, ITSN2, JAK2, JCHAIN, JMJD8, KAT7, KCNA6, KCNE3, KCNJ10, KCTD3, KIAA0930, KIF11, KIF20A, KIF20B, KIF2B, KISS1R, KIT, KL, KLF10, KLHDC10, KLHL12, KMO, KPNA4, KRT14, KRT6B, KRTAP4-5, KY, KYAT3, LAMP3, LAMP5, LAPTM5, LDHA, LEPR, LGALS1, LILRA1, LILRA4, LLPH, LMO2, LPAR1, LRIG1, LRP4, LRRFIP1, LST1, LTBP2, LTBP4, M6PR, MAGOHB, MAP1B, MAP1LC3B, MAP3K1, MAP7, MAPK1, MAPK6, MAPT, MARCKS, MARVELD2, MATN3, MATR3, MAX, MBD2, MCFD2, MCM10, MCM2, MDN1, MELK, METTL13, MFF, MGAT4C, MLH1, MMP1, MNAT1, MOB3C, MORC4, MPDU1, MPP1, MPPE1, MPV17L, MRPL13, MRPL32, MRPL42, MRPL57, MRPS18A, MSR1, MSX2, MTCH2, MTDH, MTFP1, MTHFD2L, MTUS1, MUC3A, MX1, MYB, MYBL1, MYL1, MYLK, MYO1D, MYO5C, MYOF, MYRFL, NAB2, NAMPT, NASP, NAV1, NCAPG, NCK1, NDP, NDRG1, NDUFAF2, NDUFB2, NDUFB7, NDUFS5, NDUFV1, NEBL, NEDD4, NEK8, NELFA, NELL1, NET1, NFIB, NFYA, NID2, NIF3L1, NINJ2, NIPSNAP1, NIPSNAP3A, NKAPD1, NKTR, NLRP2, NMRK2, NOS3, NPEPPS, NPVF, NR2F1, NRG1, NTNG1, NUCKS1, OAZ2, OGFRL1, OGG1, OR10H2, OR1E1, OR1F1, ORC5, ORMDL2, OVOL1, P2RY11, PAG1, PAK1, PAMR1, PAN2, PCDH9, PCGF2, PCSK1N, PCYT2, PDE6B, PDIK1L, PDK3, PDK4, PDXK, PENK, PEX16, PFDN6, PFKP, PFN2, PGAP6, PGK1, PGLS, PHF14, PHF3, PIK3R2, PIK3R3, PIM1, PIPOX, PKP2, PLAAT4, PLCD1, PLCG2, PLEKHB1, PLK1, PLK2, PLOD2, PLSCR1, PLTP, PLXDC1, PLXNA2, PMCH, PMS2, PNO1, PNPLA2, PODXL, POFUT1, POLA1, POLM, POLR2J, POM121, PPIA, PPIC, PPP2CA, PPP2R2D, PPP3CA, PPP4R3B, PRDX4, PRIMPOL, PRKAR2A, PRKCI, PRMT1, PRMT5, PRMT6, PRR11, PRRX1, PSEN2, PSMB10, PSMB3, PSMB8, PSMB9, PSMC3IP, PSMD10, PSMD12, PSME1, PSMF1, PSMG1, PSPN, PSRC1, PTGDS, PTHLH, PTMA, PTMS, PTPN11, PYROXD2, QDPR, QKI, QSOX1, RAB27A, RABEP1, RALGPS1, RALY, RANBP1, RANBP9, RBL1, RBM14, RBM15, RBM4, RBM47, RELL1, RFC5, RHBDF1, RHEB, RHOB, RIPPLY3, RMI1, RNASE4, RNF11, RNF150, RNF220, RNF40, ROCK2, RPA2, RPGRIP1, RPS24, RPS26, RPS6KA6, RRM1, RRP12, RUNX3, RWDD1, RXYLT1, RYR1, S100A2, SACS, SAP18, SAP30, SBK1, SCAMP2, SCAMP3, SCEL, SCHIP1, SCN5A, SCNM1, SCUBE1, SDC2, SEC11C, SEC14L2, SEC23IP, SERP1, SERPING1, SESN3, SEZ6L2, SFXN1, SH3GLB1, SHMT1, SHMT2, SIK1, SIKE1, SINHCAF, SKP1, SLC11A2, SLC12A3, SLC16A7, SLC17A5, SLC1A4, SLC1A5, SLC2A4, SLC30A9, SLC37A4, SLC38A4, SLC39A13, SLC52A3, SLC5A7, SLC9A1, SMAD4, SMARCB1, SMC1A, SMC6, SMS, SNAPC5, SNRPD2, SNX18, SNX27, SORBS1, SOS2, SOX14, SOX15, SP3, SPANXN4, SPC24, SPEN, SPG21, SPIB, SPINK8, SPRING1, SPTLC2, SPX, SRGAP2, SRSF4, SS18, SSBP3, ST14, ST3GAL6, ST6GAL2, STARD4, STAT2, STK17A, STK3, STOX1, SULT2A1, SUSD3, SVEP1, SYK, SYNE3, SYPL1, TACSTD2, TAF5, TAF5L, TAFA2, TBC1D1, TBC1D9B, TBX3, TCF20, TCF7L2, TCN2, TCP11L1, TESC, TFCP2L1, TFEC, TFPI, THAP2, THBS1, THOC2, THOP1, TIGD2, TIMP1, TLK1, TLK2, TMCC1, TMEM109, TMEM158, TMEM177, TMEM186, TMEM255A, TMEM64, TMPRSS11B, TMPRSS2, TMSB15A, TNFAIP6, TNFRSF1B, TNIP2, TNRC6C, TOGARAM1, TOPBP1, TOX4, TPMT, TRIM16, TRIM2, TRIM24, TRIOBP, TRIP13, TRO, TRPC1, TRPV1, TSC22D3, TSEN2, TSGA10, TSKU, TSPAN18, TSPAN7, TTC22, TTC9, TTF1, TTLL7, TUT4, TWF2, TXNL4B, TXNRD1, TYROBP, TYRP1, UACA, UBA52, UBAC1, UBE2D3, UBE2S, UBE2T, UCP2, UFL1, UGCG, UGT8, UQCRB, UQCRH, USP1, USP6NL, UTP18, VAV3, VBP1, VCP, VILL, VN1R5, WARS1, WAS, WBP2, WFS1, WNT5A, XDH, XPO1, YBX1, YIPF2, YPEL1, YWHAB, YWHAE, ZBED4, ZC3H12A, ZC3H3, ZDHHC16, ZDHHC4, ZFP3, ZNF239, ZNF260, ZNF428, ZNF45, ZNF451, ZNF517, ZNF614, ZNF628, ZNF652, ZNF771, ZSWIM2, ZWINT

Column: ADVS-8-2101458-s006.xlsx-S_Table_8_1_TCGA-Unnamed_140
Caption: Supporting Table 8.1  Click here for additional data file
Genes (822): A2M, AAAS, AASS, ABCB6, ABHD6, ABRAXAS1, ACADS, ACAT1, ACOT7, ACSL4, ACSS2, ACTC1, AGR2, AGTR1, AIMP1, AIMP2, AJUBA, AKIP1, AKT3, ALDOB, ALOX5, AMPD2, AMPD3, AMY1A, ANG, ANK2, ANXA4, AOPEP, AP4S1, APBA1, APC, APEH, APOD, APOE, ARHGAP26, ARHGAP29, ARHGEF2, ARID5B, ASF1A, ATP2B1, ATP2C1, ATP6V0A1, ATP6V0D1, ATP7A, ATRX, AURKA, AVPR2, AZGP1, B3GLCT, B3GNT5, BAG1, BAZ1A, BBIP1, BCAP29, BCL2, BCL2L11, BEST1, BHLHE40, BIN1, BIRC5, BLVRB, BMP2K, BMPR2, BRF1, BRINP3, BTG1, BTG2, BTG3, C15orf62, C16orf54, C1QB, C1QC, C1R, C2orf68, C5orf47, CACNA1D, CALML6, CALR, CAMK1G, CAMK4, CAPN2, CASC3, CASP7, CBFB, CBR1, CBS, CCDC181, CCL2, CCN5, CCNB1, CCNC, CCND1, CCNE2, CCR5, CCR7, CD2AP, CD38, CD44, CD47, CD79B, CD80, CDA, CDC25A, CDC6, CDC7, CDH1, CDH22, CDH3, CDK1, CDK16, CDK17, CDK19, CDK2, CDK4, CDK6, CDKAL1, CDKN1A, CDKN2AIP, CEACAM6, CEBPB, CEBPD, CELF2, CENPE, CENPN, CEP95, CES1, CFLAR, CGN, CHD1, CHIT1, CHKA, CITED2, CKAP2, CKAP2L, CKS2, CLDN1, CLDN10, CLDN15, CLDN2, CLEC4E, CLIC4, CLIP1, CLK1, CLK4, CLN5, CLNK, CLSTN3, CLU, CNDP2, CNN3, COL4A2, COMMD7, COQ9, CPT1A, CRELD2, CRH, CRHR1, CRISP3, CRY1, CSE1L, CSPG4, CSPG5, CTSK, CTSV, CXCL16, CYP2C8, DAAM1, DAPK1, DCAF8, DCK, DCLRE1C, DDAH2, DDIT4L, DDR2, DDX51, DEDD2, DENND5B, DHFR, DHH, DIAPH3, DKC1, DLST, DLX2, DNA2, DNAJA1, DND1, DOK1, DPP10, DPYSL2, DRAM1, DRC2, DSC1, DTYMK, DUSP16, DYNC2I2, E2F8, ECE1, EDN3, EEF1A1, EFCAB11, EIF2B3, EIF4E2, EIF5A, ELP2, EMC10, EMID1, EMP2, ENAH, ENDOG, ENDOU, ENG, ENOPH1, ENTPD4, EPB41L3, EPYC, ERBB2, ERBB3, ERBB4, ERCC2, ERCC6L, ERG, ERGIC1, ERMAP, ESCO2, ESF1, EXOC7, EXOSC8, EZR, FABP5, FABP9, FADS1, FAM114A1, FAM13A, FAM168B, FAM89B, FANCB, FBL, FBLN2, FBP1, FBXL2, FBXL3, FBXW4, FEN1, FFAR3, FGFBP1, FGFR3, FGFR4, FGL1, FGR, FHL1, FKBP10, FNDC5, FOXA3, FRMD4A, FRMPD4, FRY, FRYL, FSTL1, FZD2, FZD6, GABPA, GAK, GALC, GBP1, GBP2, GCN1, GDF10, GEM, GEMIN4, GFM2, GGCX, GGH, GIPC1, GLIS1, GLOD4, GLS, GMPS, GNAI1, GNB3, GNG11, GNG12, GNGT1, GOLIM4, GOLPH3L, GPAM, GPD1L, GPR6, GRB10, GRK6, GRM1, GSTO1, GTF2F1, GTSE1, GZF1, GZMA, H2BC11, H3C7, HACD3, HADH, HADHB, HAT1, HDAC1, HELLS, HEPH, HIGD1A, HIP1, HIP1R, HLA-DQB1, HMGA2, HMGN5, HNRNPA3, HNRNPL, HOXA13, HOXA5, HPGD, HPGDS, HR, HRH2, HS3ST1, HSPA6, HSPA8, HSPA9, HSPH1, HTATSF1, HTR2C, HTR5A, IDH2, IDH3B, IFI27, IFNK, IFT27, IFT56, IGF1, IGF2BP1, IGF2BP2, IGFBP2, IGFBP6, IGFBP7, IL12RB2, IL17RA, IL27RA, IL7, ING1, INHBA, IRF1, IRF4, IRF6, IRX3, IRX5, ITGA2, ITGA6, ITGAV, ITGB3, ITM2B, ITPR1, JAG2, KAT2A, KAT6B, KBTBD8, KCNA7, KCNIP4, KHDRBS2, KIAA0586, KIAA2013, KIF23, KLF6, KLF9, KLHDC7A, KLRD1, KNG1, KPNA2, KRT15, KRT18, L1CAM, LAMA5, LAMC1, LAMP3, LARGE1, LCP1, LGALS1, LINGO4, LMAN1, LMNB1, LOXL1, LPAR1, LPAR3, LPCAT4, LPIN2, LPP, LRRC61, LRRN1, LSM4, MAB21L2, MAB21L4, MAFF, MANSC4, MAP1B, MAP2K1, MAPK6, MAPK8IP1, MARK2, MAST1, MAST4, MAT2B, MBD2, MC3R, MCL1, MCM3, MDK, MED1, MED21, MED22, MED6, MFGE8, MFN1, MGLL, MGST3, MID1IP1, MIF4GD, MLF1, MMD, MMP13, MMP24, MMP9, MOCOS, MORF4L2, MPND, MRE11, MRPL17, MRPL28, MRPS12, MRPS18B, MRPS28, MS4A2, MSH2, MSLN, MSN, MTERF3, MTFR2, MTMR11, MTURN, MTUS1, MUC3B, MUL1, MUS81, MXI1, MYBL2, MYCBP, MYCN, MYD88, MYF6, MYL11, MYL2, MYO1D, MYO7A, NAA35, NCAPH2, NCBP2, NDUFA10, NDUFB11, NDUFB8, NDUFS2, NDUFV3, NEUROD2, NFIB, NFX1, NGF, NIT1, NKAP, NKD1, NME1, NMRK1, NPTX2, NR1D2, NRIP1, NRP2, NT5C1B, NTAN1, NTNG2, NUDC, NUDT5, NUP153, NUP155, NUP205, NUP62CL, NUP98, OR10H1, OR1E2, OR1L8, OR52B4, OXTR, P3H1, P4HB, PAICS, PAK1, PAK2, PALM2AKAP2, PARP12, PARVG, PBX2, PCF11, PCK1, PCK2, PCNX3, PCSK2, PCSK7, PCYT1A, PDCL, PDLIM3, PEAK1, PFDN1, PGAM1, PGF, PGM1, PHYH, PIGR, PIK3CA, PIK3R1, PILRB, PIM2, PIP4K2B, PIP5K1B, PIPOX, PITPNM1, PJA1, PLA1A, PLA2G10, PLA2G4A, PLAAT3, PLAC9, PLAGL1, PLAUR, PLCB2, PLK1, PLK2, PLSCR1, PLXDC2, PMM1, PNMA2, PNOC, POLD1, POLQ, POLR2J3, POLR3E, POT1, PPIF, PPP1R7, PPP2CA, PPP2R1B, PPP2R5A, PPWD1, PRDX5, PREX1, PRKAR2B, PRKCD, PROCR, PROKR1, PROS1, PRR5L, PRSS23, PRTG, PRTN3, PSAP, PSIP1, PSMB10, PSMB3, PSMB4, PSMC1, PSMD11, PSMD13, PSMD3, PSME2, PTGER3, PTGIS, PTGS2, PTPN11, PTPN18, PTPN22, PTPRK, PUDP, PYROXD1, RAB25, RAB27A, RALGAPA1, RALGDS, RARRES2, RASSF2, RBBP8, RBMS1, RBMS2, RBMX, RC3H2, RCAN2, RCL1, RCOR1, RDH11, RECK, RELN, REPIN1, REPS2, RFC5, RGL1, RGS3, RHNO1, RHOBTB3, RHOH, RIBC2, RICTOR, RILPL2, RIPOR2, RNASE1, RNF182, RNF187, RNF6, RNFT2, RORA, RPA3, RPGR, RPIA, RPL10, RPL10A, RPL37, RPL5, RPS21, RPS25, RPS27, RPS8, RRAGA, RRAS, RRM2, RRP12, RRP15, RRP1B, RRP8, RTN2, S100A1, S100A2, S100A8, SAMHD1, SAT1, SATB2, SBNO1, SC5D, SCARB2, SCRG1, SCRN1, SDC2, SDF2, SDR9C7, SEC23A, SELENOT, SEMA4D, SERBP1, SERPINA1, SERPINA12, SERPINB1, SET, SF3A3, SF3B5, SGCB, SIGMAR1, SIRPA, SLC10A1, SLC11A2, SLC12A9, SLC25A29, SLC25A47, SLC28A3, SLC2A4, SLC30A5, SLC39A14, SLC43A1, SLC46A3, SLC9A7, SMAD3, SMC2, SMC4, SMTN, SMYD3, SNF8, SNRK, SNRPC, SNRPD3, SNX1, SOCS4, SOD2, SOX1, SOX2, SPA17, SPAG4, SPIN1, SPRY2, SQSTM1, SRGN, SRSF4, SRSF7, STMN3, STX3, STX5, SUPT6H, SWT1, SYNGR2, TAC3, TADA3, TAF5, TAF6, TAMM41, TAOK3, TARS1, TAS1R3, TBC1D10B, TBC1D9, TBCC, TBX3, TCF7L2, TCN1, TCN2, TCOF1, TCP1, TENT2, TESC, TESK2, TF, TFDP1, TFF2, TFPI, TGFBI, THEM4, THPO, TIA1, TIMP1, TIMP3, TIPARP, TK1, TM4SF1, TMEM120B, TMEM134, TMEM135, TMEM165, TMEM61, TMEM64, TMSB4X, TNFRSF1B, TNFSF14, TNFSF15, TNFSF4, TNK2, TNNI2, TNS1, TOE1, TOP2A, TPM2, TPP2, TPR, TPT1, TRAF3, TRAPPC10, TRAPPC4, TRIM32, TRIM9, TRMT1, TRUB1, TSC22D1, TSKU, TSPAN3, TSPO, TST, TTC21B, TTC3, TTC7B, TTYH1, TUBB2B, TXNL4B, TXNRD2, TYMS, TYROBP, UACA, UAP1, UBAP2L, UBASH3B, UBE2L3, UBR2, UCK2, UCN3, UCP1, UHRF1, UQCR10, UQCRC1, UQCRC2, USP18, VAX2, VIM, VMO1, VPS13A, VPS4B, WDCP, WNT6, WNT7A, WRAP53, WSB1, WWC2, XK, XPO4, XRCC2, YWHAB, ZBTB14, ZC3HAV1, ZCCHC9, ZFAND6, ZFP36L1, ZFPL1, ZFPM2, ZFR, ZIK1, ZNF112, ZNF185, ZNF251, ZNF384, ZNF44, ZNF530, ZNF768, ZNRF2
